Paper: PMC6859862 (part 1 of 2)
Source: Rummagene, which extracts columns of genes from supplementary tables. Genes are given as human symbols even where the study used another organism, and not in the table's order.

Column: supp_071506.119_Supplemental_Table_S6.xlsx-TOP_SurvivalQTL_per_Splicing_Ev-Ensembl_ID; supp_071506.119_Supplemental_Table_S6.xlsx-TOP_SurvivalQTL_per_Splicing_Ev-Symbol
Caption: Supplemental Material
Genes (38): ANKRD9 ATG10 BTN3A2 C15orf40 CD46 CDKN2A CENPN CTSC CXADR DMKN ELOB ENDOV FAN1 IFI44L KCNH2 KLHDC4 MCM9 MIOS MIS12 MRPL43 NMRAL1 NR2C1 ORMDL1 PARP8 PDCD2 POLA2 PPP2R5C PRMT7 PSPC1 RPAIN RPL37A SLC11A2 TPM2 TUSC3 UNKL UQCC1 USP48 ZNF273

Column: supp_071506.119_Supplemental_Table_S2.xlsx-Wnt_Reg_Splicing_Events-Ensembl_Gene_ID
Caption: Supplemental Material
Genes (980): AAAS ABCC6 ABCD3 ABI2 ABLIM1 ABR ACADVL ACD ACIN1 ACOT7 ACP3 ACTR1B ACVR2A ADAM28 ADAR ADCY3 ADCY7 ADNP AEBP2 AFDN AGAP3 AHCTF1 AHCYL1 AKAP1 AKAP8L AKT2 ALDOA ALKBH2 ALPK3 AMN1 ANAPC4 ANAPC5 ANGEL2 ANKRD11 ANKRD13D ANKRD9 AP5M1 APBB2 APOL3 ARAP3 AREL1 ARGLU1 ARHGAP27 ARHGAP32 ARHGAP45 ARHGEF1 ARHGEF19 ARHGEF2 ARHGEF39 ARHGEF7 ARL10 ARRDC2 ARSD ASB4 ASPH ASXL1 ATAD1 ATAD3B ATG10 ATG14 ATG16L1 ATM ATP2C2 ATP5F1D ATP8B3 ATP9B ATRX AUP1 BAK1 BCAM BCAS4 BCCIP BCL2L13 BCL6 BICD1 BIN1 BLCAP BLTP1 BNIP2 BOD1 BOK BRF1 BRIP1 BTAF1 BTD BTN3A2 BTN3A3 C15orf40 C1orf159 C21orf58 C4BPB C4orf46 C9orf72 CABIN1 CACNB1 CACNB3 CAMK2G CAP2 CAPN12 CAPN9 CAPRIN2 CAPS2 CARD8 CASP8 CC2D1B CCDC107 CCDC159 CCDC18 CCDC198 CCDC28B CCDC50 CCDC68 CCDC88B CCDC93 CCL28 CCNL1 CCP110 CD44 CD46 CDC42BPB CDC42SE1 CDH3 CDK12 CDK19 CDK2 CDKN2A CDKN2C CELF1 CENATAC CENPL CENPM CENPN CENPP CENPT CEP192 CERCAM CERT1 CFAP44 CFAP69 CHCHD4 CHD3 CHORDC1 CHST6 CIAO1 CIRBP CKB CLASRP CLINT1 CLK1 CMTM4 CMTR2 CNIH4 CNNM2 CNPY3 CNTROB COL1A1 COMMD10 COPS7A COQ8A CRACR2B CRAT CROT CSTF3 CTBS CTSC CUEDC1 CXADR CXXC1 CYB5R2 CYC1 CYLD CYREN CYRIB D2HGDH DBT DCAF7 DCBLD1 DCLRE1C DCTPP1 DCUN1D4 DDB2 DDX39A DDX3X DDX51 DDX60L DEDD2 DELE1 DENND2B DENND2D DENND3 DENND5A DENND5B DHFR DHRS4L2 DHX15 DHX38 DIDO1 DIP2A DMKN DMXL2 DNAJB6 DNAJC17 DNAJC2 DNASE1 DNM1 DNM1L DNTTIP1 DOC2A DOK4 DPH7 DPP9 DRC4 DYNC1I2 DYNC1LI2 DYRK1A E2F4 EDEM2 EDRF1 EEF1A1 EHMT2 EIF2AK4 EIF2B5 EIF3C EIF4E2 EIF4H ELOB ELP5 ELP6 EME1 EML3 ENDOV ENOSF1 EPB41L1 EPHB6 EPS8L1 ERLIN2 ETV4 EVA1A EVA1C EWSR1 EXD3 EXOSC2 EXOSC8 FAAP100 FAM107B FAM111A FAM135A FAM13A FAM217B FAM76B FAN1 FANCA FANCI FAR1 FARP1 FARP2 FBLIM1 FBLN5 FBRSL1 FBXL5 FBXO11 FBXW7 FBXW9 FCMR FGFR1OP2 FGFR2 FIGNL1 FKBP10 FLAD1 FLNA FMR1 FN1 FOXK1 FUS FYRD1 GALE GALNT11 GALNT9 GANAB GBA1 GCA GDPD5 GEMIN8 GGCX GGT7 GIT2 GK GK5 GLRX3 GLYCTK GNPDA2 GON4L GPAA1 GPALPP1 GPATCH2 GPRC5B GPX1 GRAMD1A GRAMD1C GRB7 GRHL3 GRTP1 GSDMB GSDMD GTF2A2 GTF3C5 GTPBP6 GUCD1 HAPLN3 HECTD2 HERC3 HGSNAT HIKESHI HIP1 HMGN3 HMGXB3 HNRNPA2B1 HNRNPD HNRNPDL HNRNPF HNRNPH1 HNRNPM HOXB7 HP1BP3 HPS1 HSPD1 HYI IFI44L IFITM3 IFT172 IFT88 IGFL2 IKBKB IL17RC IL18BP ILF3 INF2 INPP4B INPPL1 INTS14 INTS8 IP6K2 IQSEC2 IRAK1BP1 IRS2 ITFG2 ITGA6 ITGAE ITGB1BP1 ITGB5 ITPA ITPRID2 JADE2 KAT5 KATNIP KCNE3 KCNH2 KCTD1 KCTD13 KDM1A KDM1B KDM2A KHDC4 KIAA1549L KIF12 KIF16B KIF22 KLHDC4 KLHL3 KLHL42 KMT2E KMT5B KNL1 KNOP1 KRABD4 KRAS KRT23 KXD1 KYNU L3MBTL2 LAMA3 LAMA4 LAMB1 LAMB2 LAMC1 LAMP2 LARP1 LARP1B LARP4B LCORL LEAP2 LHFPL5 LIN54 LIPG LMBR1 LMBR1L LONRF1 LPIN1 LRCH3 LRP6 LRRC41 LRRC75B LRRFIP2 LSM5 LTBP1 LTBP3 LTBP4 LURAP1L LY6E LYPLA1 MACF1 MACROH2A1 MAFK MAGOHB MALT1 MAMLD1 MAN2C1 MAP3K1 MAP3K20 MARVELD2 MBD5 MCEE MCM7 MCM9 MDC1 MED14 MED15 MED23 MELTF MERTK METTL22 MFN1 MGAT1 MGAT4A MGAT4B MGLL MGRN1 MICALL2 MILR1 MINDY1 MINK1 MIOS MIPOL1 MIS12 MITD1 MMACHC MMP28 MMS19 MOK MORC2 MPP3 MPZL2 MRFAP1 MROH6 MRPL43 MRPL51 MRTO4 MSI2 MSL1 MSL3 MSN MST1R MTBP MTERF4 MTFR1 MTHFD1L MTMR10 MTMR2 MTOR MTRES1 MTRFR MUC12 MUC3A MUC4 MUC5B MX1 MYLK MYO15B MYO1B MYO6 MYO9B NADSYN1 NAPEPLD NAPRT NARF NASP NAT9 NBR1 NCAPD2 NCBP3 NCOA7 NDUFA10 NDUFAF7 NEBL NEDD1 NEK11 NELFCD NEMP1 NET1 NF1 NFX1 NFYB NIN NKTR NME6 NMRAL1 NMT2 NOL4L NPAS2 NPHP4 NPLOC4 NR2C1 NR2C2 NRP2 NT5DC2 NTSR1 NUDT12 NUMA1 NUMB NUP42 NUP58 NVL NXF1 OAS2 OCLN ODF2L OGA OGFOD3 OGT OPN3 ORMDL1 OS9 OSBPL7 OSER1 P3H1 PACRGL PACS2 PAM PAPOLA PARD3 PARP8 PARP9 PASK PATZ1 PAWR PAXBP1 PC PCDH1 PCNX1 PCNX3 PCNX4 PCYT2 PDCD2 PDE9A PDLIM7 PDSS2 PEX1 PEX10 PEX13 PFKFB3 PFN1 PGAM1 PGF PHC2 PHF20L1 PHYKPL PICALM PIDD1 PIEZO1 PIGF PIGL PIGW PIK3R1 PIMREG PIP5K1A PIP5K1B PKIG PKMYT1 PLA2G2F PLA2G6 PLA2R1 PLCB1 PLCD1 PLCXD1 PLD1 PLEKHA7 PLEKHH3 PLK1 PLXNB1 PLXND1 PML PNKD PNPLA7 POLA2 POLL POLR1B POLR2H POMGNT1 POMT2 POMZP3 POP5 PPFIBP1 PPIP5K2 PPP2R5B PPP2R5C PPP3CB PPP4R1 PRDM11 PRDM15 PREP PRMT5 PRMT7 PROSER3 PRP4K PRPF38B PRPF39 PRPSAP1 PRR5L PRSS23 PSIP1 PSME3IP1 PSPC1 PTCD3 PTGES2 PTK2 PTK2B PTPN18 PTPRF PXYLP1 QTGAL RAB3GAP1 RABL2A RAD1 RAD50 RAI1 RALGDS RANGAP1 RANGRF RAP1B RAPGEF3 RARA RASA1 RASSF1 RASSF6 RASSF7 RBBP6 RBCK1 RBM10 RBM17 RBM25 RBM3 RBM39 RBM48 RCCD1 RCOR3 RECQL5 REPS1 REV1 RFC5 RFTN2 RGL2 RGS14 RGS3 RIF1 RIN2 RMND5B RNF123 RNF128 RNF220 RNF39 RNF40 RNH1 RNPEP RPAIN RPGR RPGRIP1L RPL14 RPL31 RPL37A RPRD1A RPS24 RPS5 RPS6 RPS6KC1 RPUSD4 RRAS2 RUSF1 RUVBL1 RXRB RYK S100A2 SAC3D1 SACK1A SAFB SAMD4B SAXO6 SCART1 SCLT1 SEMA4G SESN2 SETD6 SETDB1 SF1 SF3B1 SFSWAP SFXN3 SH3GLB2 SH3RF2 SH3TC1 SH3TC2 SHANK2 SIAE SIPA1L1 SIRAL2 SLAIN2 SLC11A2 SLC12A9 SLC14A1 SLC16A5 SLC17A4 SLC17A9 SLC20A1 SLC20A2 SLC24A1 SLC25A12 SLC25A16 SLC25A36 SLC25A39 SLC26A9 SLC2A10 SLC35A3 SLC35C1 SLC35E2B SLC35H1 SLC38A10 SLC39A14 SLC39A4 SLC3A2 SLC44A4 SLC48A1 SLC51A SLC66A1 SLC68A1 SLC6A6 SLC71A2 SLC7A7 SLC9A3 SLFN13 SLTM SMAD6 SMARCA2 SMN2 SMPD4 SMUG1 SNAPC3 SNRNP200 SNRNP70 SNX1 SNX24 SOX13 SP140L SPAG1 SPC24 SPHK2 SPIDR SPIRE2 SPOUT1 SPPL2A SREK1 SRGAP1 SRI SRRM1 SRRT SRSF10 SRSF11 SRSF3 SRSF5 SRSF7 SSBP4 ST3GAL1 ST3GAL4 ST6GALNAC2 STAMBP STARD4 STAT1 STAT2 STAT6 STK25 STX1A SUCO SULT1A1 SUPT6H SUPT7L SUSD6 SYNE2 SYNGR2 SYT12 SYTL4 SYTL5 TACC2 TACC3 TAF6 TANK TAOK2 TAPBP TARBP1 TARBP2 TBC1D15 TBC1D31 TBC1D8 TBC1D8B TENT4A TEX9 TGM2 TGOLN2 THAP6 THOC1 THOC2 THOC6 THOP1 THRA TIAL1 TIMCC TK1 TLCD1 TLE1 TM2D3 TMC7 TMEM120B TMEM132A TMEM134 TMEM161B TMEM182 TMEM213 TMEM214 TMEM218 TMEM245 TMEM44 TMEM87A TMPO TMTC2 TMX3 TNC TNFAIP2 TNFRSF14 TNIK TNK2 TONSL TOPBP1 TPCN1 TPCN2 TPM1 TPM2 TPM4 TRA2A TRA2B TRABD2A TRAF5 TRAPPC10 TRAPPC12 TRDMT1 TRIM10 TRIM26 TRIM31 TRIM47 TRIM5 TRIP10 TRIP13 TRMU TRPC4AP TSC22D1 TSEN54 TSKU TSPAN6 TTC17 TTC3 TUBB6 TUBGCP3 TUSC3 U2AF2 UBA1 UBA5 UBE2G2 UBR5 UNC13D UNG UNK UNKL UPF3A UQCC1 URB2 USF1 USF2 USO1 USP1 USP19 USP43 USP48 USP54 VAMP5 VCPKMT VGLL4 VIRMA VPS13D VPS9D1 VRK3 VSIG1 VSIG10 VTI1A WDR11 WDR12 WDR33 WDR53 WDR90 WSB1 WWC2 XAF1 XBP1 XIAP XKRX XPO1 XRCC3 YAP1 YBX3 YIPF4 YPEL3 YTHDC2 ZBTB38 ZBTB48 ZC3HAV1 ZCCHC4 ZDHHC17 ZDHHC4 ZDHHC8 ZFAND1 ZFAT ZFC3H1 ZFP36 ZFTRAF1 ZFYVE19 ZKSCAN1 ZMIZ2 ZMYM2 ZMYM3 ZMYM5 ZNF106 ZNF12 ZNF124 ZNF134 ZNF160 ZNF169 ZNF185 ZNF211 ZNF219 ZNF26 ZNF273 ZNF280B ZNF302 ZNF33A ZNF341 ZNF397 ZNF444 ZNF561 ZNF608 ZNF613 ZNF621 ZNF678 ZNF7 ZNF75D ZNF76 ZNF765 ZNF774 ZNF84 ZNF875 ZNF92 ZNG1E ZRANB3 ZSWIM7 ZUP1 ZZEF1

Column: supp_071506.119_Supplemental_Table_S2.xlsx-Wnt_Reg_Splicing_Events-Gene_Symbol
Caption: Supplemental Material
Genes (982): AAAS ABCC6 ABCD3 ABI2 ABLIM1 ABR ACADVL ACD ACIN1 ACOT7 ACP3 ACTR1B ACVR2A ADAM28 ADAR ADCY3 ADCY7 ADNP AEBP2 AFDN AGAP3 AHCTF1 AHCYL1 AKAP1 AKAP8L AKT2 ALDOA ALKBH2 ALPK3 AMN1 ANAPC4 ANAPC5 ANGEL2 ANKRD11 ANKRD13D ANKRD9 AP5M1 APBB2 APOL3 ARAP3 AREL1 ARGLU1 ARHGAP27 ARHGAP32 ARHGAP45 ARHGEF1 ARHGEF19 ARHGEF2 ARHGEF39 ARHGEF7 ARL10 ARRDC2 ARSD ASB4 ASPH ASXL1 ATAD1 ATAD3B ATG10 ATG14 ATG16L1 ATM ATP2C2 ATP5F1D ATP8B3 ATP9B ATRX AUP1 BAK1 BCAM BCAS4 BCCIP BCL2L13 BCL6 BICD1 BIN1 BLCAP BLTP1 BNIP2 BOD1 BOK BRF1 BRIP1 BTAF1 BTD BTN3A2 BTN3A3 C15orf40 C1orf159 C21orf58 C4BPB C4orf46 C9orf72 CABIN1 CACNB1 CACNB3 CAMK2G CAP2 CAPN12 CAPN9 CAPRIN2 CAPS2 CARD8 CASP8 CC2D1B CCDC107 CCDC159 CCDC18 CCDC198 CCDC28B CCDC50 CCDC68 CCDC88B CCDC93 CCL28 CCNL1 CCP110 CD44 CD46 CDC42BPB CDC42SE1 CDH3 CDK12 CDK19 CDK2 CDKN2A CDKN2C CELF1 CENATAC CENPL CENPM CENPN CENPP CENPT CEP192 CERCAM CERT1 CFAP44 CFAP69 CHCHD4 CHD3 CHORDC1 CHST6 CIAO1 CIRBP CKB CLASRP CLINT1 CLK1 CMTM4 CMTR2 CNIH4 CNNM2 CNPY3 CNTROB COL1A1 COMMD10 COPS7A COQ8A CRACR2B CRAT CROT CSTF3 CTBS CTSC CUEDC1 CXADR CXXC1 CYB5R2 CYC1 CYLD CYREN CYRIB D2HGDH DBT DCAF7 DCBLD1 DCLRE1C DCTPP1 DCUN1D4 DDB2 DDX39A DDX3X DDX51 DDX60L DEDD2 DELE1 DENND2B DENND2D DENND3 DENND5A DENND5B DHFR DHRS4L2 DHX15 DHX38 DIDO1 DIP2A DMKN DMXL2 DNAJB6 DNAJC17 DNAJC2 DNASE1 DNM1 DNM1L DNTTIP1 DOC2A DOK4 DPH7 DPP9 DRC4 DYNC1I2 DYNC1LI2 DYRK1A E2F4 EDEM2 EDRF1 EEF1A1 EHMT2 EIF2AK4 EIF2B5 EIF3C EIF4E2 EIF4H ELOB ELP5 ELP6 EME1 EML3 ENDOV ENOSF1 EPB41L1 EPHB6 EPS8L1 ERLIN2 ETV4 EVA1A EVA1C EWSR1 EXD3 EXOSC2 EXOSC8 FAAP100 FAM107B FAM111A FAM135A FAM13A FAM217B FAM76B FAN1 FANCA FANCI FAR1 FARP1 FARP2 FBLIM1 FBLN5 FBRSL1 FBXL5 FBXO11 FBXW7 FBXW9 FCMR FGFR1OP2 FGFR2 FIGNL1 FKBP10 FLAD1 FLNA FMR1 FN1 FOXK1 FUS FYRD1 GALE GALNT11 GALNT9 GANAB GBA1 GCA GDPD5 GEMIN8 GGCX GGT7 GIT2 GK GK5 GLRX3 GLYCTK GNPDA2 GON4L GPAA1 GPALPP1 GPATCH2 GPRC5B GPX1 GRAMD1A GRAMD1C GRB7 GRHL3 GRTP1 GSDMB GSDMD GTF2A2 GTF3C5 GTPBP6 GUCD1 HAPLN3 HECTD2 HERC3 HGSNAT HIKESHI HIP1 HMGN3 HMGXB3 HNRNPA2B1 HNRNPD HNRNPDL HNRNPF HNRNPH1 HNRNPM HOXB7 HP1BP3 HPS1 HSPD1 HYI IFI44L IFITM3 IFT172 IFT88 IGFL2 IKBKB IL17RC IL18BP ILF3 INF2 INPP4B INPPL1 INTS14 INTS8 IP6K2 IQSEC2 IRAK1BP1 IRS2 ITFG2 ITGA6 ITGAE ITGB1BP1 ITGB5 ITPA ITPRID2 JADE2 KAT5 KATNIP KCNE3 KCNH2 KCTD1 KCTD13 KDM1A KDM1B KDM2A KHDC4 KIAA1549L KIF12 KIF16B KIF22 KLHDC4 KLHL3 KLHL42 KMT2E KMT5B KNL1 KNOP1 KRABD4 KRAS KRT23 KXD1 KYNU L3MBTL2 LAMA3 LAMA4 LAMB1 LAMB2 LAMC1 LAMP2 LARP1 LARP1B LARP4B LCORL LEAP2 LHFPL5 LIN54 LIPG LMBR1 LMBR1L LONRF1 LPIN1 LRCH3 LRP6 LRRC41 LRRC75B LRRFIP2 LSM5 LTBP1 LTBP3 LTBP4 LURAP1L LY6E LYPLA1 MACF1 MACROH2A1 MAFK MAGOHB MALT1 MAMLD1 MAN2C1 MAP3K1 MAP3K20 MARVELD2 MBD5 MCEE MCM7 MCM9 MDC1 MED14 MED15 MED23 MELTF MERTK METTL22 MFN1 MGAT1 MGAT4A MGAT4B MGLL MGRN1 MICALL2 MILR1 MINDY1 MINK1 MIOS MIPOL1 MIS12 MITD1 MMACHC MMP28 MMS19 MOK MORC2 MPP3 MPZL2 MRFAP1 MROH6 MRPL43 MRPL51 MRTO4 MSI2 MSL1 MSL3 MSN MST1R MTBP MTERF4 MTFR1 MTHFD1L MTMR10 MTMR2 MTOR MTRES1 MTRFR MUC12 MUC3A MUC4 MUC5B MX1 MYLK MYO15B MYO1B MYO6 MYO9B NADSYN1 NAPEPLD NAPRT NARF NASP NAT9 NBR1 NCAPD2 NCBP3 NCOA7 NDUFA10 NDUFAF7 NEBL NEDD1 NEK11 NELFCD NEMP1 NET1 NF1 NFX1 NFYB NIN NKTR NME6 NMRAL1 NMT2 NOL4L NPAS2 NPHP4 NPLOC4 NR2C1 NR2C2 NRP2 NT5DC2 NTSR1 NUDT12 NUMA1 NUMB NUP42 NUP58 NVL NXF1 OAS2 OCLN ODF2L OGA OGFOD3 OGT OPN3 ORMDL1 OS9 OSBPL7 OSER1 P3H1 PACRGL PACS2 PAM PAPOLA PARD3 PARP8 PARP9 PASK PATZ1 PAWR PAXBP1 PC PCDH1 PCNX1 PCNX3 PCNX4 PCYT2 PDCD2 PDE9A PDLIM7 PDSS2 PEX1 PEX10 PEX13 PFKFB3 PFN1 PGAM1 PGF PHC2 PHF20L1 PHYKPL PICALM PIDD1 PIEZO1 PIGF PIGL PIGW PIK3R1 PIMREG PIP5K1A PIP5K1B PKIG PKMYT1 PLA2G2F PLA2G6 PLA2R1 PLCB1 PLCD1 PLCXD1 PLD1 PLEKHA7 PLEKHH3 PLK1 PLXNB1 PLXND1 PML PNKD PNPLA7 POLA2 POLL POLR1B POLR2H POMGNT1 POMT2 POMZP3 POP5 PPFIBP1 PPIP5K2 PPP2R5B PPP2R5C PPP3CB PPP4R1 PRDM11 PRDM15 PREP PRMT5 PRMT7 PROSER3 PRP4K PRPF38B PRPF39 PRPSAP1 PRR5L PRRC2B PRSS23 PSIP1 PSME3IP1 PSPC1 PTCD3 PTGES2 PTK2 PTK2B PTPN18 PTPRF PXYLP1 QTGAL RAB3GAP1 RABL2A RAD1 RAD50 RAI1 RALGDS RANGAP1 RANGRF RAP1B RAPGEF3 RARA RASA1 RASSF1 RASSF6 RASSF7 RBBP6 RBCK1 RBM10 RBM17 RBM25 RBM3 RBM39 RBM48 RCCD1 RCOR3 RECQL5 REPS1 REV1 RFC5 RFTN2 RGL2 RGS14 RGS3 RIF1 RIN2 RMND5B RNF123 RNF128 RNF220 RNF39 RNF40 RNH1 RNPEP RPAIN RPGR RPGRIP1L RPL14 RPL31 RPL37A RPRD1A RPS24 RPS5 RPS6 RPS6KC1 RPUSD4 RRAS2 RUSF1 RUVBL1 RXRB RYK S100A2 SAC3D1 SACK1A SAFB SAMD4B SAXO6 SCART1 SCLT1 SEMA4G SESN2 SETD6 SETDB1 SF1 SF3B1 SFSWAP SFXN3 SH3GLB2 SH3RF2 SH3TC1 SH3TC2 SHANK2 SIAE SIPA1L1 SIRAL2 SLAIN2 SLC11A2 SLC12A9 SLC14A1 SLC16A5 SLC17A4 SLC17A9 SLC20A1 SLC20A2 SLC24A1 SLC25A12 SLC25A16 SLC25A36 SLC25A39 SLC26A9 SLC2A10 SLC35A3 SLC35C1 SLC35E2B SLC35H1 SLC38A10 SLC39A14 SLC39A4 SLC3A2 SLC44A4 SLC48A1 SLC51A SLC66A1 SLC68A1 SLC6A6 SLC71A2 SLC7A7 SLC9A3 SLFN13 SLTM SMAD6 SMARCA2 SMN2 SMPD4 SMUG1 SNAPC3 SNRNP200 SNRNP70 SNX1 SNX24 SOD2 SOX13 SP140L SPAG1 SPC24 SPHK2 SPIDR SPIRE2 SPOUT1 SPPL2A SREK1 SRGAP1 SRI SRRM1 SRRT SRSF10 SRSF11 SRSF3 SRSF5 SRSF7 SSBP4 ST3GAL1 ST3GAL4 ST6GALNAC2 STAMBP STARD4 STAT1 STAT2 STAT6 STK25 STX1A SUCO SULT1A1 SUPT6H SUPT7L SUSD6 SYNE2 SYNGR2 SYT12 SYTL4 SYTL5 TACC2 TACC3 TAF6 TANK TAOK2 TAPBP TARBP1 TARBP2 TBC1D15 TBC1D31 TBC1D8 TBC1D8B TENT4A TEX9 TGM2 TGOLN2 THAP6 THOC1 THOC2 THOC6 THOP1 THRA TIAL1 TIMCC TK1 TLCD1 TLE1 TM2D3 TMC7 TMEM120B TMEM132A TMEM134 TMEM161B TMEM182 TMEM213 TMEM214 TMEM218 TMEM245 TMEM44 TMEM87A TMPO TMTC2 TMX3 TNC TNFAIP2 TNFRSF14 TNIK TNK2 TONSL TOPBP1 TPCN1 TPCN2 TPM1 TPM2 TPM4 TRA2A TRA2B TRABD2A TRAF5 TRAPPC10 TRAPPC12 TRDMT1 TRIM10 TRIM26 TRIM31 TRIM47 TRIM5 TRIP10 TRIP13 TRMU TRPC4AP TSC22D1 TSEN54 TSKU TSPAN6 TTC17 TTC3 TUBB6 TUBGCP3 TUSC3 U2AF2 UBA1 UBA5 UBE2G2 UBR5 UNC13D UNG UNK UNKL UPF3A UQCC1 URB2 USF1 USF2 USO1 USP1 USP19 USP43 USP48 USP54 VAMP5 VCPKMT VGLL4 VIRMA VPS13D VPS9D1 VRK3 VSIG1 VSIG10 VTI1A WDR11 WDR12 WDR33 WDR53 WDR90 WSB1 WWC2 XAF1 XBP1 XIAP XKRX XPO1 XRCC3 YAP1 YBX3 YIPF4 YPEL3 YTHDC2 ZBTB38 ZBTB48 ZC3HAV1 ZCCHC4 ZDHHC17 ZDHHC4 ZDHHC8 ZFAND1 ZFAT ZFC3H1 ZFP36 ZFTRAF1 ZFYVE19 ZKSCAN1 ZMIZ2 ZMYM2 ZMYM3 ZMYM5 ZNF106 ZNF12 ZNF124 ZNF134 ZNF160 ZNF169 ZNF185 ZNF211 ZNF219 ZNF26 ZNF273 ZNF280B ZNF302 ZNF33A ZNF341 ZNF397 ZNF444 ZNF561 ZNF608 ZNF613 ZNF621 ZNF678 ZNF7 ZNF75D ZNF76 ZNF765 ZNF774 ZNF84 ZNF875 ZNF92 ZNG1E ZRANB3 ZSWIM7 ZUP1 ZZEF1

Column: supp_071506.119_Supplemental_Table_S5.xlsx-sQTLs_Splice_Data-Ensembl_ID
Caption: Supplemental Material
Genes (412): ABLIM1 ACOT7 ACP3 ADNP AFDN AGAP3 AHCYL1 ALDOA ALKBH2 ANGEL2 ANKRD11 ANKRD9 ARGLU1 ARHGAP32 ARHGAP45 ARRDC2 ASPH ATAD1 ATG10 ATP5F1D ATP8B3 BAK1 BCAM BCAS4 BCCIP BCL6 BIN1 BRF1 BTD BTN3A2 BTN3A3 C15orf40 C1orf159 C21orf58 C4BPB CABIN1 CARD8 CASP8 CC2D1B CCDC107 CCDC18 CCDC198 CCDC28B CCDC50 CD44 CD46 CDK2 CDKN2A CELF1 CENATAC CENPM CENPN CENPP CERCAM CHCHD4 CHORDC1 CIRBP CLASRP CMTM4 CNIH4 CNNM2 COMMD10 COPS7A CRAT CROT CSTF3 CTSC CXADR CYRIB DCBLD1 DCTPP1 DDX39A DENND2D DHFR DIDO1 DMKN DNASE1 DYNC1I2 DYNC1LI2 EDEM2 EIF4E2 EIF4H ELOB ELP5 EML3 ENDOV ENOSF1 EPB41L1 EPS8L1 ERLIN2 ETV4 EVA1A EVA1C EWSR1 EXD3 FAM107B FAM111A FAM135A FAM13A FAN1 FAR1 FARP2 FGFR1OP2 FGFR2 FUS GBA1 GDPD5 GK5 GLYCTK GNPDA2 GPATCH2 GPRC5B GRAMD1A GRAMD1C GRHL3 GTF2A2 GUCD1 HAPLN3 HECTD2 HIKESHI HNRNPA2B1 HNRNPD HNRNPDL HNRNPF HNRNPH1 HNRNPM HP1BP3 HPS1 HSPD1 IFI44L IFITM3 IKBKB IL17RC INF2 INPP4B INTS14 IRAK1BP1 ITGA6 ITGB1BP1 ITGB5 ITPRID2 KCNE3 KCNH2 KCTD1 KDM1A KDM2A KIF16B KIF22 KLHDC4 KLHL42 KMT5B KRAS KXD1 L3MBTL2 LAMA3 LARP1B LARP4B LCORL LIPG LMBR1 LPIN1 LRCH3 LSM5 LTBP1 LTBP3 LY6E MACROH2A1 MAFK MAP3K20 MCM7 MCM9 MELTF MGAT4A MGAT4B MGLL MGRN1 MINDY1 MIOS MIS12 MMP28 MMS19 MPZL2 MRFAP1 MROH6 MRPL43 MRPL51 MSI2 MSL1 MTHFD1L MTMR10 MTMR2 MTRES1 MYLK MYO1B NAPEPLD NARF NASP NBR1 NDUFA10 NET1 NFX1 NFYB NIN NMRAL1 NR2C1 NXF1 OAS2 OGA OPN3 ORMDL1 PACRGL PACS2 PAM PAPOLA PARD3 PARP8 PARP9 PAXBP1 PC PCDH1 PDCD2 PDLIM7 PDSS2 PEX13 PFKFB3 PFN1 PHC2 PHF20L1 PHYKPL PICALM PIEZO1 PIGF PIGL PIK3R1 PIMREG PIP5K1B PKIG PKMYT1 PLA2R1 PLEKHA7 PLK1 PML PNKD POLA2 POLL POMGNT1 POP5 PPP2R5C PPP4R1 PRDM15 PRMT7 PRPF38B PRPSAP1 PSIP1 PSME3IP1 PSPC1 PTGES2 PTK2 RAB3GAP1 RAD1 RANGAP1 RANGRF RAP1B RARA RASA1 RASSF1 RBM25 RBM39 RBM48 RCOR3 RECQL5 REPS1 RFC5 RGS3 RNF123 RNF220 RNH1 RNPEP RPAIN RPGRIP1L RPL31 RPL37A RPRD1A RPS24 RPS6KC1 RRAS2 SAC3D1 SAMD4B SAXO6 SCLT1 SF3B1 SH3RF2 SH3TC2 SHANK2 SIPA1L1 SIRAL2 SLAIN2 SLC11A2 SLC12A9 SLC20A2 SLC24A1 SLC25A39 SLC35A3 SLC35C1 SLC3A2 SLC48A1 SLC6A6 SLC7A7 SMAD6 SMPD4 SMUG1 SNAPC3 SNRNP70 SPAG1 SPHK2 SRI SRSF11 SRSF3 SRSF5 SRSF7 SSBP4 ST3GAL1 STAMBP STARD4 SUCO SULT1A1 SUPT6H SYNE2 SYNGR2 TAF6 TANK TAOK2 TBC1D15 TEX9 TGOLN2 THAP6 THOP1 THRA TIAL1 TIMCC TLCD1 TLE1 TMEM120B TMEM134 TMEM161B TMEM213 TMEM218 TMEM87A TMPO TMTC2 TNC TNFAIP2 TNIK TNK2 TPM1 TPM2 TPM4 TRA2A TRAPPC10 TRDMT1 TRIM5 TRIP10 TSKU TTC17 TUBB6 TUSC3 UBE2G2 UNG UNK UNKL UQCC1 USO1 USP1 USP19 USP48 USP54 VGLL4 VIRMA VRK3 WDR33 WSB1 WWC2 XAF1 XRCC3 YPEL3 ZC3HAV1 ZCCHC4 ZDHHC4 ZFAND1 ZFAT ZFC3H1 ZFTRAF1 ZMIZ2 ZMYM5 ZNF12 ZNF124 ZNF169 ZNF211 ZNF273 ZNF280B ZNF302 ZNF397 ZNF444 ZNF608 ZNF621 ZNF678 ZNF7 ZNF765 ZNF774 ZNF875 ZNF92 ZSWIM7
